Paper: PMC10359630
Source: Rummagene, which extracts columns of genes from supplementary tables. Genes are given as human symbols even where the study used another organism, and not in the table's order.

Column: gkad450_supplemental_file.pdf-1-Genes
Caption: benchmarks using simulated data. Following these steps, we use publicly available scRNA-seq data sets (**Supplementary Table S1**)  Click here for additional data file
Genes (17): CTSB, COX6C, CD9, ACTB, TYROBP, TREM2, ENPP2, CD74, COXFA4, CYBA, CTSZ, TTR, TIMP2, APOE, CX3CR1, CD52, CTSD

Column: gkad450_supplemental_file.pdf-4-Genes
Caption: benchmarks using simulated data. Following these steps, we use publicly available scRNA-seq data sets (**Supplementary Table S1**)  Click here for additional data file
Genes (30): TMSB4X, IGFBP2, JUNB, NPC2, TIMP3, RTKN2, SFTPD, AQP1, NDNF, RGCC, DAG1, NKX2-1, CLDN3, NNAT, NAPSA, S100A6, ANXA2, SCGB1A1, CCN1, FOS, CLIC5, EGR1, CTSH, KRT8, JUN, CD74, DUSP1, IER2, SFTA2, KRT19

Column: gkad450_supplemental_file.pdf-4-Genes_1
Caption: benchmarks using simulated data. Following these steps, we use publicly available scRNA-seq data sets (**Supplementary Table S1**)  Click here for additional data file
Genes (30): ANXA1, KRT18, DDC, IGFBP7, TPPP3, LGALS3, PHLDA1, PRNP, CYSTM1, CLU, F3, ANO1, FJX1, WFDC2, SFTPC, RNASE4, PTMA, MUC1, S100A11, ATP1B1, SPOCK2, LMO7, AKAP5, HOPX, RPS2, LAMC2, MAL, TUBA1A, MFGE8, S100A10

Column: gkad450_supplemental_file.pdf-4-Genes_2
Caption: benchmarks using simulated data. Following these steps, we use publicly available scRNA-seq data sets (**Supplementary Table S1**)  Click here for additional data file
Genes (19): RAB25, CD24, POPDC3, MBIP, PDLIM1, ACTN4, CCND2, TMEM108, EPCAM, ID2, PLOD2, PAICS, PXDC1, GAS6, ARL6IP1, EMB, AGER, STMN1, CLDN7

Column: gkad450_supplemental_file.pdf-6-Genes
Caption: benchmarks using simulated data. Following these steps, we use publicly available scRNA-seq data sets (**Supplementary Table S1**)  Click here for additional data file
Genes (11): LAMP2, SFXN1, HNF4A, GSTA1, CCK, TSC22D1, SMAD4, GCG, DMBT1, REG3G, GCLM

Column: gkad450_supplemental_file.pdf-9-Genes
Caption: benchmarks using simulated data. Following these steps, we use publicly available scRNA-seq data sets (**Supplementary Table S1**)  Click here for additional data file
Genes (28): CTSB, VIM, HLA-DRA, HSPB1, AGR2, PPDPF, S100P, S100A8, HLA-DPA1, HSPA5, CTSD, PI3, GPX1, HLA-DRB1, TIMP1, LYPD2, STAT1, FABP5, LCN2, LGALS1, WFDC2, ANXA1, FTL, CSTB, SLPI, S100A9, KRT19, IL1RN
